Paper: PMC8534727
Source: Rummagene, which extracts columns of genes from supplementary tables. Genes are given as human symbols even where the study used another organism, and not in the table's order.

Column: msystems.00176-20-st002.docx-0-Target_gene
Genes (16): CLDN1, CLDN2, CLDN4, CLDN5, CLDN7, EGFR, GAPDH, GPBAR1, MUC1, MUC12, MUC2, MUC4, NR1H4, OCLN, RHOA, TJP1
